Paper: PMC5799454
Source: Rummagene, which extracts columns of genes from supplementary tables. Genes are given as human symbols even where the study used another organism, and not in the table's order.

Column: 41598_2018_20679_MOESM2_ESM.xlsx-Tab_S5-Table_S5
Caption: Considering the most deregulated lncRNAs in SALS group respect to healthy controls (Supplementary Table **S1**)  Supplementary tables 1
Genes (76): A2M, ACVR2A, ADCY9, AHNAK, AKAP19, ANKS1B, ATP8B1, BABAM1, BRAT1, C11orf65, C16orf89, CCDC85C, CDC42EP3, CHRNE, CNP, E2F3, EFCAB13, EML4, ENTPD7, ESRP2, F2RL2, FHOD1, FPR3, GPR65, HDAC1, KATNAL2, KIAA2013, L3MBTL3, MAK, MARCHF1, MPV17L, MYCBP, MYO5B, NAIP, NFE2L2, ODAD4, OPN3, OR2B11, PA2G4, PDCD1, PDSS1, PLN, POU2F2, PRH2, PSIP1, PTGER2, RAPH1, RELA, RHOQ, RIC1, RTL5, SCRN3, SH2B3, SH3D19, SLC1A4, SLC22A5, SLC26A1, SMURF1, SPATA21, SPON1, TAF1C, TAF5L, TCOF1, TMEM132A, TMEM236, TPCN1, TRIM13, TTC28, TTF2, UBN1, UHRF1, USP35, VAMP1, VASN, ZC3H13, ZMYM6

Column: 41598_2018_20679_MOESM2_ESM.xlsx-Tab_S6-Table_S6
Caption: Considering the most deregulated lncRNAs in SALS group respect to healthy controls (Supplementary Table **S1**)  Supplementary tables 1
Genes (100): ADCY7, AKT2, APPL1, ARF4, ARL3, ASB11, ATP5PD, BCAS4, BLOC1S3, BLTP3A, BRAT1, BRIX1, BTBD18, BTBD9, CALM2, CCDC73, CEP68, CNP, COA1, CSNK1D, DIPK1A, DNHD1, DOCK8, DRC8, EIF5A2, EMC1, ETF1, EXOSC6, FAM114A1, FAM90A7, FHOD1, GLIPR1, GLOD4, GP6, GRIN2C, GSG1L, HACD4, HMGB1, HRNR, HYCC2, ICA1L, IMPDH2, JAZF1, JMJD6, JOSD1, LENG9, LIMK2, LONP2, MBNL3, MLH3, MSL1, MUC16, MYO5B, NAIP, NBPF1, NCAPH2, NCBP2, NFE2L2, NKIRAS1, NME9, NPM1, NUDT13, ODAD4, OTULIN, OXNAD1, PARD6B, PDXK, PINK1, PKD1, PRDX3, PSPH, PTPN11, PTPRC, RABEP1, RASGRP1, RAVER2, RELA, RFLNB, RNF6, SDR39U1, SEPTIN7, SH3D19, SKP1, SLC17A7, SMG6, SNED1, SPATA31G1, STT3B, SUN2, TAF9B, TATDN1, TCOF1, TPCN1, TTC28, TXLNA, TXLNG, VASN, ZFHX3, ZNF586, ZSWIM8

Column: 41598_2018_20679_MOESM2_ESM.xlsx-Tab_S7-Table_S7
Caption: Considering the most deregulated lncRNAs in SALS group respect to healthy controls (Supplementary Table **S1**)  Supplementary tables 1
Genes (24): ADCY7, ANKRD36B, BTBD18, CNP, GNPTAB, KCNAB1, L3MBTL1, MCF2L2, MLH3, MSL1, MUC16, NAIP, NUDT13, ODAD4, PTGER2, SIAE, SPATA31G1, SPDYE2B, TAF1C, TCOF1, TPCN1, UGT8, VASN, ZNF585B

Column: 41598_2018_20679_MOESM2_ESM.xlsx-Tab_S8-Table_S8
Caption: Considering the most deregulated lncRNAs in SALS group respect to healthy controls (Supplementary Table **S1**)  Supplementary tables 1
Genes (17): A2M, AKAP19, ATP8B1, B3GALNT2, BRAT1, C11orf65, CAST, CCSAP, CDC42EP3, PRH2, PZP, RELA, SMG6, STK17A, TAF5L, TPCN1, TRIM13
